Paper: PMC7876453
Source: Rummagene, which extracts columns of genes from supplementary tables. Genes are given as human symbols even where the study used another organism, and not in the table's order.

Column: DataSheet_1.docx-0-Gene
Caption: by single-crystal X-ray diffraction, which additionally confirmed the orientation of the o,o-difluorobenzoyl group ( **Figure S1**)  Click here for additional data file
Genes (8): WFDC2 TDO2 RPS18 ACTB RPL37 MUC16 GAPDH IDO1
